Gene lists read by software from the paper's tables and supplementary files (Rummagene). Names were converted to human gene symbols, whatever the organism studied; row order is not kept.

Genes (6): ACKR2, CENPX, DIO2, DIO3, MAB21L3, UBA7
Column: main.nxml--Code

Paper: PMC7524441
